Gene lists read by software from the paper's tables and supplementary files (Rummagene). Names were converted to human gene symbols, whatever the organism studied; row order is not kept.

Genes (8): SLC2A4, VAMP1, VAMP2, VAMP3, VAMP4, VAMP5, VAMP7, VAMP8
Column: fendo-10-00881.nxml--Protein_1; Table_1.docx-0-Protein_1
Caption: As can be observed in Figure 3 and **Table 2**  Quantification of SNARE protein expression in HFD primary cardiac lysatesSyntaxin 16GLUT4VAMP1VAMP2VAMP3VAMP4VAMP5VAMP7VAMP8

Paper: PMC6930865
